Gene lists read by software from the paper's tables and supplementary files (Rummagene). Names were converted to human gene symbols, whatever the organism studied; row order is not kept.

Genes (55): MAPK3, PTPRC, CD38, FYN, MAPK10, SYK, MAPK1, AKT1, HDAC7, SERPINE1, JAK2, EIF2AK2, MAPK9, SRC, PIM1, EGFR, JAK3, MAP2K1, IKBKB, MMP9, ALOX5, HCK, PARP1, CDK5, PTGS2, RPS6KB1, CDK1, PTK2B, MMP8, CXCR3, MMP1, OXER1, PTGES, AKR1C3, TLR9, CCR5, JAK1, CHEK1, MAPK8, CDC42, PRKACA, CDK2, IL6, MMP3, RPS6KA3, CCR3, LCK, TLR4, MMP2, CHUK, CCR1, MTOR, FLT3, IRAK4, TNF
Column: 41598_2025_Article_24155.nxml-Table_3-Gene_name

Paper: PMC12627805
